Paper: PMC12038507
Source: Rummagene, which extracts columns of genes from supplementary tables. Genes are given as human symbols even where the study used another organism, and not in the table's order.

Column: jamanetwopen-e251888-s001.pdf-3-Genomic
Genes (8): AKT1, ERBB2, ESR1, GATA3, NF1, PIK3CA, RB1, TP53
